Gene lists read by software from the paper's tables and supplementary files (Rummagene). Names were converted to human gene symbols, whatever the organism studied; row order is not kept.

Genes (178): WDR45B, MFSD1, PRKACB, PIK3R3, ZNF239, TRIM14, NCAPG2, ANKRD28, ENTPD5, RSBN1, CXCL9, CXCL11, DEFB1, VDAC3, PGD, HBS1L, LGR5, CMAS, ZNF106, RCBTB1, VSNL1, ZNF302, AAK1, RWDD1, PPIG, ATG5, PSMB1, DDX52, FRYL, ZNF22, RAB32, FHIT, VAMP3, PIGZ, ZNHIT6, ATP5MG, PRDX1, LIPA, GLUD2, ZNF580, FOXN3, TRAPPC9, UCHL3, PAPOLG, ERCC8, PCMTD2, KDM3B, VPS13A, UGT2A3, RORA, PLA2G2A, CXCL13, KDM1A, LPIN1, DUSP11, EOLA2, APOBEC3B, NR4A1, GLO1, ROCK2, JADE2, CCNC, SLC7A9, SERINC5, KRAS, XK, CISD1, RYBP, TRMO, SNX17, PEX3, THAP1, CLDND1, ARB2A, VCAM1, HNRNPA2B1, RAB5B, IFI44, LYPLA1, S100A4, CPVL, AKR1C2, STAU1, UBE3B, SYNJ1, CDK13, HAUS5, OSGEPL1, NAA16, MINDY2, C1orf54, PSMD6, TBC1D4, NCOA1, HSDL2, H1-10, APEH, FAAH, SEC14L1, NSUN6, TXNDC15, ZNF552, SRP14, PANK3, TIMP3, TRIM23, ELP5, ATP10D, AHCYL1, CTSS, SMAD6, PLCXD1, SLPI, DUSP6, NYNRIN, UBQLN2, SEC23A, NFKBIE, MTMR14, FMO1, RPS27A, HLA-DQA1, LSS, ITM2A, XPO7, PLAGL2, AKAP12, NSUN3, ATXN7L3B, SNX4, GADD45G, TOGARAM1, OGFOD3, RHOBTB1, MAN1A1, RTCB, KCTD2, CEP76, COA3, JUN, KPNA3, FAF2, SERPINE1, ZSCAN31, SCGN, COPS7A, YPEL5, CDC40, CLASP1, ACSS3, BCAR3, FAM13B, CTNNAL1, GRK3, STXBP3, MAN1A2, CERK, PHACTR2, DNAJB12, DIS3, CSNK1G3, PSMA5, MED13, RBM26, PBX1, RAB27A, UQCRFS1, MBD4, EBP, SACS, HDAC3, HLA-DQB1, ABRAXAS2, STRADA, RNF41, WASF3, CCN2, TSPAN4
Column: pone.0158286.s003.xlsx-Unique_DEGs_in_HBV-HCC_stage_0-Gene_Symbol
Caption: in BCLC stages from 0 to C. Detailed gene information can be found in **S3 Table**  Detailed information of common DEGs and stage-specific DEGs.(XLSX)  Click here for additional data file

Genes (57): ATOX1, LANCL2, IRF6, NARS2, TRIB2, CCL15, OSER1, EBNA1BP2, TGIF1, GMPR2, HAUS4, PEX7, LYST, NDUFA1, FECH, GSR, SLCO2A1, FAM111A, MRPS22, SMIM7, ATF6, MALT1, ADIPOR1, TM4SF4, SLC5A6, ERO1B, GPN3, LTN1, TRIOBP, RPL26L1, RBP1, MS4A6A, MRPS33, MBD1, SMU1, LAMA3, RTP4, U2AF1, MYH14, EIF3C, H4C11, APBA3, CDS2, WASHC3, SCARB2, HFE, DNPEP, ILRUN, AKR7A2, PIGN, IMPACT, CRISPLD2, NFYB, EPS15, F11R, IFT81, YIPF1
Column: pone.0158286.s003.xlsx-Unique_DEGs_in_HBV-HCC_stage_A-Gene_Symbol
Caption: in BCLC stages from 0 to C. Detailed gene information can be found in **S3 Table**  Detailed information of common DEGs and stage-specific DEGs.(XLSX)  Click here for additional data file

Genes (168): MATCAP2, TUBGCP4, OGDH, PRPF18, SEC63, SNAP25, GAS6, DEF8, ABHD14A, TXNIP, APRT, ISG20, B9D1, RAB13, CERS6, CPNE1, HPRT1, CHST15, KRI1, MOSPD2, RPLP2, AHCY, NASP, TRMT2B, CEP43, SPOUT1, SHTN1, WIPI2, CYBC1, FERRY3, IQGAP1, SLC38A7, LOC100996696, RPL14, VAT1, ARHGDIA, ASPN, GCA, GTF2E2, PRKAB1, F8A1, PLSCR1, SLC25A38, POU2F1, C1GALT1, AUP1, BGLAP, NFATC2IP, HDLBP, MAZ, PRMT2, PRR14, MRPL3, DGAT1, UBFD1, TADA3, B4GALT7, SEZ6L2, LTBR, CAMK2N1, RAB8B, HSPBAP1, IL10RB, JRK, REXO2, HPCAL1, USP24, LIG3, TRAPPC12, BZW1, NUMA1, RAB11FIP5, PPID, RRAS, ALS2CL, SLC17A4, EZR, HPS1, ABHD17A, TNIK, SLC25A14, ZNF623, DLGAP4, ENOSF1, TMEM127, PPRC1, MED13L, RAB6A, DLK1, INTS12, TSPAN13, GLUL, BMAL2, C6orf120, TESK1, ENG, TOMM34, PMS2, S100A13, TMUB2, TRIM68, SLF2, CLEC3B, AAMP, TRABD, SERTAD2, ENOX2, KRT8, BBS9, EIF4EBP2, ARMH3, ARMCX6, CHI3L1, RACK1, SECTM1, ZNF710, MAPKAPK3, PCGF2, ILKAP, PLAG1, CLDN7, POLR1G, TGFB1, NEO1, KPNA6, ARNT, RGS14, THSD7A, ZFTRAF1, TAF1B, HSF1, CHCHD2, PSMB7, BANP, SLC28A1, AAAS, MCUB, INTS1, KCNK1, ANO10, AP3S2, KLF3, EMD, FBLN1, CXCL5, NINJ2, CD9, CYB5B, PITRM1, SLAMF8, RPL4, NOP14, ELMO1, MTA1, RAB5A, ZFPL1, SHARPIN, TSFM, DGKZ, EHD2, GRSF1, HMGXB3, M6PR, GIGYF2, TAF6, FAM53B, OXSR1, AKAP10
Column: pone.0158286.s003.xlsx-Unique_DEGs_in_HBV-HCC_stage_B-Gene_Symbol
Caption: in BCLC stages from 0 to C. Detailed gene information can be found in **S3 Table**  Detailed information of common DEGs and stage-specific DEGs.(XLSX)  Click here for additional data file

Genes (240): ZNF606, RPS3A, DIO1, MPC1, GON4L, COMT, APOC3, RNASET2, DHX34, GAMT, SERPINF2, CYP3A7, CKB, CHERP, SERPINA7, ATP5MC2, RPS19, VAPA, RGS10, TUBGCP3, PHLPP2, SENP6, SLC16A10, VWA1, F8, TIPIN, HNRNPK, TSKU, RBP4, COL5A1, YEATS2, RUVBL1, CYB5A, PACS2, TTC39A, ZNF764, RIC8B, INPP5E, FST, KTN1, RNF24, LGALS1, AHSG, AUTS2, ZSCAN18, ETV1, GOLGA5, SUCLG2, SLC2A1, BRD1, UBE2D3, F13B, SIRAL2, NEMF, SLC25A32, COL6A3, DERL2, PTPA, ARG1, HMGCS2, RGS2, PGM1, ATF4, SF3B1, CD302, HMG20A, ABCG5, SLC47A1, RAB31, ECHS1, GAL3ST1, SLC75A1, PDLIM3, ADAMTS5, PUS7L, CPN2, SERPINA10, TFR2, TRIM22, TMPRSS3, MED22, MST1, ALAD, KLC1, SLC37A4, PHGDH, COL3A1, HOXA10, PCNX4, SLC2A2, MORF4L2, IFIT1, EXO1, DNMT3L, C1S, ZNF184, TMT1A, ADI1, ZSCAN16, AP2B1, NUP214, FHIP2B, SMN1, CSPP1, PKNOX1, EPHB4, DMD, TMEM131L, TNFSF14, CYP27A1, SERPING1, SNAPC1, HMGCL, AARS1, EGR2, AKR1C4, ZNF26, ECHDC3, CABIN1, COBLL1, IFRD1, NAPG, MUC3A, BHMT2, PLOD1, ABHD14A-ACY1, FGA, ZFP36, FAH, GTPBP6, CBX5, IRF9, USP36, MMUT, LOX, LAMA5, ALDH5A1, VEGFA, ACAT1, TRIM45, PKLR, DUSP8, EGFR, ZNF430, DDX24, GSDMB, NCF2, IDUA, CYBA, DNMT3B, HK2, JAG2, KIFC1, BACE2, NAA15, IGFBP1, ORM1, RPL27A, VNN1, FAM131A, STX18, RABL2A, SETX, ARFIP2, TRMU, SFI1, PARVB, MICAL1, RECQL4, MIER2, PPP2R1B, CDC42BPB, USP22, SLC6A1, CD163, ATP6V0D1, ANGPTL3, LPP, SIN3B, GNA12, PRG4, RPL36, NOTCH3, KNG1, RBM25, APOA1, PRRC2B, RPL18, ZNF117, ANKRD36B, PCGF3, NKRF, ZIC1, ABCB1, CYP4F12, PHF2, HSD17B8, F12, DSN1, MTPAP, ARCN1, PLPP3, MAP3K8, MINK1, RABEP2, SLC35E1, NCBP1, INSIG1, S100A9, AMACR, IGFBP2, MYO9B, ZNG1A, EXOSC2, MFHAS1, NIP7, ST3GAL1, ADK, CTDSPL, RPS20, PTPRE, PLXDC1, MGP, ZNF3, COXFA4L2, HSPG2, PPP1R13L, CES1, TTLL5, PKN1, TMCC1, TRIM32, MACIR, PAIP2B, UBTF, ITIH1, TLCD3A, RPL22, DHTKD1, YTHDF2
Column: pone.0158286.s003.xlsx-Unique_DEGs_in_HBV-HCC_stage_C-Gene_Symbol
Caption: in BCLC stages from 0 to C. Detailed gene information can be found in **S3 Table**  Detailed information of common DEGs and stage-specific DEGs.(XLSX)  Click here for additional data file

Paper: PMC4959694
